Paper: PMC5407452
Source: Rummagene, which extracts columns of genes from supplementary tables. Genes are given as human symbols even where the study used another organism, and not in the table's order.

Column: wellcomeopenres-2-14044.nxml--Gene
Caption: overview of the proposed function of the 17 potentially novel factors is shown in **Table 5**  Overview of potentially novel genes identified in human steroidogenesis.Potential function has been summarized from data in the GeneCards database, www.genecards.orgMGARP (OSAP)MAP3K15 (ASK3)HPGDC7MT2ADLK1 (PREF1, FA1)INHAFOXO4GRAMD1BRMDN2 (FAM82A1)SLC46A3SLC16A9COL15A1AVPI1FRRS1VCAM1FLJ38894
Genes (16): SLC46A3, COL15A1, VCAM1, SLC16A9, MT2A, MGARP, MAP3K15, FRRS1, C7, GRAMD1B, FOXO4, RMDN2, INHA, DLK1, HPGD, AVPI1
